Gene lists read by software from the paper's tables and supplementary files (Rummagene). Names were converted to human gene symbols, whatever the organism studied; row order is not kept.

Genes (1402): AARD, AARS1, ABCA8, ABCC5, ABI2, ABL2, ABR, ACAD9, ACAP2, ACCSL, ACER3, ACO2, ACOT11, ACSS2, ACTC1, ACTR1A, ADA, ADAM33, ADAM9, ADAMTS10, ADAMTS6, ADRA1B, ADSS2, AFAP1, AIF1, AK8, AKAP10, AKAP5, AKAP6, AKAP9, AKIRIN1, AKR1B1, AKT1S1, ALCAM, ALDH1A3, ALG6, AMH, AMIGO3, AMZ1, ANAPC4, ANGPTL4, ANKRD16, ANKRD23, ANKRD29, ANKRD39, ANKRD44, ANKS3, ANO10, ANO6, ANXA1, APAF1, APMAP, APOD, APOM, APP, AQP3, AQP9, ARAP2, ARFGEF3, ARG1, ARGLU1, ARHGAP28, ARHGAP42, ARHGAP9, ARHGEF3, ARID5A, ARIH2, ARL13B, ARL14EP, ARL5B, ARL8B, ARMC7, ARPC1B, ARRDC2, ARRDC4, ASB15, ASCC3, ASPA, ASS1, ASXL2, ATAD2, ATAD2B, ATAD5, ATF3, ATMIN, ATP13A3, ATP2B1, ATP5F1A, ATP6AP2, ATP7A, ATP8B4, ATP9A, ATRNL1, ATXN2L, BAIAP2L2, BATF2, BAZ2B, BBS12, BCAM, BCAT1, BCL2A1, BCL7B, BCLAF3, BCS1L, BDH1, BDKRB1, BEX4, BHLHE40, BICC1, BLNK, BLTP1, BMAL1, BRD1, BRD8, BRWD3, BSDC1, BTBD2, BTBD6, BTD, BTK, C17orf113, C17orf75, C18orf54, C1QA, C1QB, C1QC, C1QTNF2, C1QTNF6, C1orf21, C1orf74, C2CD3, C2orf69, C3orf38, C4A, C4BPA, C5, C5orf22, C7, C9, CA13, CA14, CACNG6, CADM4, CALD1, CALHM2, CALML4, CAMSAP1, CAND1, CAP2, CAPN3, CAPZA1, CARD9, CARF, CARNS1, CASP10, CASP8, CASP8AP2, CBL, CBR3, CBX6, CC2D2A, CCBE1, CCDC117, CCDC125, CCDC134, CCDC77, CCDC82, CCDC88A, CCDC9, CCDC97, CCK, CCL5, CCNB1, CCNL2, CCR5, CCSER1, CCT2, CD101, CD14, CD163, CD1E, CD200R1, CD209, CD274, CD36, CD53, CD80, CD81, CD84, CDC37, CDCP1, CDH11, CDIP1, CDK16, CDK6, CDK7, CDON, CECR2, CEMIP2, CENPL, CENPT, CEP131, CEP135, CEP152, CEP170B, CFAP126, CFAP298-TCP10L, CFAP410, CFAP68, CFP, CGGBP1, CHD1, CHD1L, CHFR, CHIT1, CHKA, CHL1, CHML, CHMP5, CHORDC1, CHTF18, CKAP2, CLCN7, CLEC2B, CLEC5A, CLK1, CLK2, CLK3, CLK4, CLMN, CLPP, CLTA, CLU, CMKLR2, CMTM3, CNEP1R1, CNOT2, CNOT3, CNOT6, COG7, COL15A1, COL5A3, COLQ, COMMD4, COMTD1, COPS7B, COPS9, CORO2B, COX5A, CP, CPEB2, CPT1B, CREBZF, CRHR2, CRIP2, CRNKL1, CRYAB, CRYBG1, CSF1, CSF3, CSGALNACT2, CSK, CSNK1A1, CSNK1D, CSRNP2, CSRP1, CSRP3, CST6, CSTF1, CTBP1, CTF1, CTNND1, CTSV, CTSW, CUEDC1, CUL4A, CUTA, CXCL2, CXCL8, CYB561D1, CYBRD1, CYLD, CYP20A1, CYP4V2, CYP7B1, CYRIA, CYTH1, DAAM2, DAPK2, DAPK3, DBN1, DCAF15, DCP1A, DCXR, DDHD2, DDN, DDR2, DDX3X, DDX49, DENND2B, DENND2C, DENND2D, DENND6B, DGAT1, DGKE, DGKH, DHCR24, DHRS11, DHRS7C, DHX57, DIO3, DLAT, DMTN, DMXL2, DNAJB5, DNAJC19, DNAL1, DNASE1L3, DNM1, DNPH1, DOCK11, DOCK2, DPCD, DPF1, DPH7, DPP4, DPP6, DPY19L3, DPY19L4, DRAM1, DRD2, DSEL, DST, DSTN, DTNBP1, DTYMK, DUS4L, DUSP11, DUSP26, DUSP8, DVL2, DYNC1I2, EBF3, EBI3, ECRG4, ECSIT, EDEM1, EDEM2, EDNRA, EDNRB, EEF1B2, EEF2, EEPD1, EFHD1, EFS, EGF, EGFR, EGR1, EIF2AK2, EIF2AK4, EIF2B3, ELL, ELMOD2, ELOC, ELP1, EMID1, EMILIN3, ENOSF1, ENPEP, ENPP1, ENTPD1, ENTPD7, ENTREP1, EPB41L5, EPC2, EPHA3, EPHB2, EPHB3, EPHX2, EPS8, EPS8L1, EPS8L2, ERBIN, ERCC4, ERI2, ERMP1, ESCO1, ETNK1, ETV1, EVL, EXD2, EXOC2, EXOC5, EXOC6B, EXOSC2, F13A1, F8, FABP7, FAIM2, FAM111A, FAM120B, FAM13C, FAM193B, FAM204A, FAM20B, FAM91A1, FANCB, FASN, FBLN5, FBXO15, FCN2, FCRL3, FERMT1, FERMT3, FGL1, FHL2, FIBP, FIG4, FKBP14, FLNB, FLNC, FLYWCH2, FMNL2, FMO5, FNBP4, FOS, FOSB, FOXK2, FRMD6, FRYL, FRZB, FYCO1, FZD2, G2E3, GABPB2, GADD45G, GADD45GIP1, GALK1, GALNS, GALNT1, GAS2L3, GATA3, GCA, GCAT, GCC2, GCFC2, GCNT1, GEM, GEMIN7, GET3, GGA3, GHSR, GIMAP4, GIMAP8, GK5, GKAP1, GLIPR1, GLIS3, GLRX3, GMFG, GNA14, GNB3, GNB4, GNG8, GNLY, GOLGA7, GOSR1, GPA33, GPAM, GPD1, GPR157, GPR63, GPR85, GPS2, GPSM2, GRIA1, GRID2IP, GRIK1, GRK2, GRK7, GRWD1, GSTK1, GSTM3, GUCY1A1, GUCY1A2, GUK1, GULP1, H1-0, HACD4, HAS1, HAUS6, HAUS8, HEATR5B, HELB, HELLS, HERC1, HERC4, HES4, HEY2, HFM1, HGH1, HGS, HHATL, HHEX, HHIPL2, HIPK1, HK1, HLA-DOB, HMCN1, HMGCL, HMMR, HNMT, HNRNPH1, HNRNPH3, HOOK3, HOXD8, HPS1, HPS5, HR, HSD17B10, HSF1, HSPB7, HTRA3, HYCC1, HYOU1, IDH1, IFFO1, IFFO2, IFI30, IFI35, IFI44L, IFIT5, IFTAP, IGF2R, IGFBP5, IGSF6, IKBIP, IKZF5, IL13RA2, IL17RD, IL18, IL1A, IL1RAP, IL31RA, IL33, IL33R, INHA, INO80, INO80D, INPP1, INPP5D, INPP5J, INSIG1, INTS11, IPMK, IPO13, IRAG2, IRF5, IRS2, IRX5, ITGA4, ITGB3, ITGB8, ITIH3, ITPR2, ITSN1, IVD, IZUMO1, JAK2, JDP2, JMY, JUNB, KATNBL1, KATNIP, KBTBD6, KCNIP2, KCNJ4, KCNJ5, KCNQ1, KCNT2, KCTD12, KCTD13, KDM5D, KIAA2012, KIF14, KIF18B, KIF21A, KIF21B, KIF3A, KLF10, KLF11, KLF15, KLF2, KLF3, KLF8, KLHDC8A, KLHL11, KLHL28, KLHL33, KLHL34, KLHL4, KLHL42, KLHL7, KLHL8, KMO, KMT2C, KRR1, KYNU, LARP7, LAS1L, LCOR, LCP2, LDHD, LEMD2, LEPR, LHX6, LIAS, LIG1, LIN7A, LMBRD2, LMF1, LMOD2, LNP1, LNX2, LOX, LPAR1, LPIN1, LRATD2, LRCH4, LRP6, LRRC1, LRRC17, LRRC23, LRRC25, LRRC4B, LRRC70, LRRC9, LRRK2, LRRN3, LSM14A, LTB4R2, LUC7L3, LURAP1L, LY9, LY96, LYPD1, LYVE1, LZTFL1, LZTS1, M6PR, MAB21L3, MACF1, MAF, MAGED1, MAGIX, MAK, MAMDC2, MAN2A1, MANSC4, MAP2, MAP2K3, MAP2K6, MAP3K1, MAP3K7CL, MAP4K3, MAP6D1, MAP7, MAPRE3, MARCHF1, MARCHF10, MAT2A, MBD5, MBNL3, MCM7, MCTP1, MCUB, MDFIC, MDM4, MEAF6, MEAK7, MED13, MED13L, MED28, MEDAG, MEIOB, MFGE8, MFSD12, MFSD6, MICAL2, MIEF2, MILR1, MKRN1, MLKL, MLLT10, MLPH, MMAB, MMP16, MMP25, MMP28, MOB1A, MOB3B, MOK, MON1A, MPEG1, MRC1, MRE11, MREG, MRI1, MRPL12, MRPL18, MRPL37, MRPL48, MRPL55, MRPL9, MRPS11, MRPS18C, MRPS22, MRPS23, MS4A2, MS4A7, MSANTD2, MSI1, MSR1, MSRB1, MSS51, MTF2, MTG1, MTG2, MTIF2, MTRR, MTSS1, MTUS2, MUL1, MVB12A, MVK, MX1, MXD1, MYBPH, MYG1, MYL9, MYO1B, MYO6, MYSM1, N4BP2, NAA25, NAB1, NABP1, NANOS3, NBEAL2, NCAPG, NDC1, NDUFAF6, NECTIN3, NEIL3, NEK8, NELFB, NEMP1, NEURL2, NFIB, NFXL1, NIBAN1, NIN, NIPA1, NIPBL, NKD1, NKTR, NLRP3, NLRP4, NLRX1, NMRAL1, NOD2, NOP14, NOSIP, NPLOC4, NPNT, NR2F2, NRAP, NREP, NRN1L, NSDHL, NT5C, NT5DC2, NTN5, NTRK2, NUB1, NUCKS1, NUDT14, NUF2, NUFIP2, NUPR1, OGFOD2, OGFOD3, OGT, OLFM1, OMD, OPCML, OPLAH, OSBPL1A, OSBPL3, OSBPL8, OSGEP, OSM, OTUD5, OTULINL, P2RY12, P4HTM, PACSIN3, PAFAH1B3, PAK3, PALS1, PAN3, PANK3, PAPLN, PAPOLG, PAQR9, PARD3, PARN, PARP4, PAXBP1, PAXX, PBX1, PCBP4, PCDH17, PCDH18, PCDHAC2, PCED1B, PCF11, PCGF3, PCMT1, PDCD10, PDCD4, PDE10A, PDE4A, PDGFB, PDGFD, PDGFRA, PDGFRB, PDLIM4, PDS5A, PDZK1, PEF1, PER1, PGAP1, PHACTR2, PHACTR3, PHC3, PHF5A, PHYH, PI15, PI4K2B, PI4KA, PIEZO1, PIGH, PIGT, PIK3AP1, PIK3CD, PIWIL4, PKD2, PLAU, PLCB2, PLCB4, PLCG2, PLCL2, PLD3, PLEKHA1, PLEKHH2, PLOD2, PLPP5, PLS3, PLSCR1, PLSCR4, PLXDC2, PLXNC1, PMAIP1, PMM1, PMP2, PMP22, PNMT, PNPLA8, POC1A, POGLUT1, POLR2H, POLR2I, POLR3E, POMGNT1, PPIL1, PPIL3, PPIP5K2, PPM1M, PPP1CC, PPP1R12B, PPP1R13L, PPP1R35, PPP1R9A, PPP3CA, PPP3CB, PPP4R3A, PPP4R3B, PPP6R3, PRKAR2B, PRKCD, PRKCG, PRKCI, PRKD3, PRKRA, PROCR, PROSER1, PROX1, PRP4K, PRPF3, PRPF39, PRPF4, PRPF6, PRPSAP1, PRR19, PRRC1, PRRG4, PRSS22, PRSS8, PRXL2A, PSMA7, PSMB2, PSMG3, PTAR1, PTBP3, PTGDR2, PTGER3, PTGIR, PTGIS, PTGS2, PTN, PTP4A3, PTPN12, PTPN13, PTPRC, PTPRJ, PTPRM, PTPRO, PTX3, PURG, PUS1, PUS10, PWWP3A, PYGM, PYROXD2, QPCT, QTGAL, R3HDM4, RAB11FIP2, RAB33B, RAB39A, RAB7B, RAD23A, RALGPS2, RALY, RAMP3, RANGRF, RAP1GAP2, RAP2A, RAP2B, RAPGEF5, RARS1, RASA2, RASA3, RASGRF2, RASL10B, RASSF2, RASSF4, RAVER2, RB1CC1, RBM12B, RBM38, RBMS1, RBP7, RBPJ, RBPMS2, RBSN, RCAN2, RCC2, RCHY1, RCOR1, RECQL, REEP3, REEP5, REL, REM1, RENBP, RESF1, REV3L, RFTN2, RFX2, RFX3, RGS1, RGS16, RGS4, RGS9BP, RHBDL2, RHOH, RHOU, RHPN2, RICTOR, RIF1, RIPK2, RIPPLY1, RMC1, RNASE1, RNASE4, RNF125, RNF135, RNF14, RNF181, RNF187, RNF19B, RNF4, RNMT, RNPS1, ROCK1, RORC, ROS1, RP2, RPL10, RPL26, RPL28, RPL3L, RPL8, RPP38, RPRD1A, RPS8, RPUSD4, RRM1, RRP1, RSPO2, RSRP1, RTL6, S100A1, SACK1A, SACK1G, SACS, SAFB, SALL2, SAMD8, SANBR, SASS6, SAT1, SAXO6, SBK2, SBNO1, SCAI, SCIMP, SCML4, SCN3B, SCRG1, SCUBE1, SCX, SCYL3, SDAD1, SEBOX, SEC14L1, SELP, SEMA3G, SEMA4A, SEMA4B, SEPTIN8, SERINC2, SERP2, SERPINB8, SETD9, SF3A1, SF3B1, SFTPA1, SFTPB, SFTPC, SFXN5, SGCA, SGO1, SGO2, SGSM1, SH3BGRL2, SH3D19, SHD, SHISA2, SHISAL1, SHTN1, SIDT2, SIRAL2, SIRPB2, SIVA1, SKIC2, SKP1, SLC11A1, SLC12A6, SLC12A7, SLC13A3, SLC16A2, SLC18A1, SLC1A1, SLC20A1, SLC25A22, SLC25A27, SLC25A33, SLC25A36, SLC25A38, SLC25A40, SLC26A6, SLC27A1, SLC27A6, SLC2A13, SLC2A4, SLC37A2, SLC38A2, SLC38A3, SLC39A10, SLC39A7, SLC40A1, SLC41A2, SLC41A3, SLC44A5, SLC4A11, SLC4A7, SLC5A6, SLC66A2, SLC6A6, SLC9A3, SLC9A5, SLC9A9, SLC9D1, SLCO4C1, SLIT1, SLIT2, SMARCAD1, SMARCD3, SMC3, SMOC1, SMYD5, SNAI2, SNED1, SNF8, SNRK, SNRPA1, SNRPB, SNX11, SNX6, SOAT1, SOX13, SOX5, SOX6, SOX9, SPATA1, SPATA6, SPC25, SPEF2, SPINDOC, SPINT2, SPIRE2, SPOUT1, SPRED3, SPTBN2, SREBF1, SREK1, SRGAP1, SRGN, SRL, SRP54, SRSF10, SRSF11, SRSF6, SS18L1, SSR4, ST3GAL4, ST3GAL6, ST8SIA1, ST8SIA4, STAB1, STAT3, STIL, STK3, STON2, STRIP2, STX2, STXBP1, STYXL2, SUCNR1, SUPT5H, SURF1, SVIL, SYCP2, SYMPK, SYN1, SYNE2, SYNJ1, SYNPO, SYNPO2L, SYNRG, TAC4, TAF1D, TAF5, TAOK1, TAOK2, TASL, TAX1BP3, TBC1D23, TBC1D5, TBCD, TBCK, TBPL1, TBX18, TBXAS1, TCAP, TCEAL1, TCF23, TCTN2, TDRP, TEC, TENT2, TENT5A, TENT5B, TESC, TET2, TF, TFEC, TGFBR3, TGIF2, THAP7, THBS3, THOP1, THRAP3, TIA1, TIAM1, TIMD4, TLCD5, TLK1, TLN2, TLR4, TLR6, TLR8, TM2D3, TMEM106B, TMEM158, TMEM160, TMEM200C, TMEM201, TMEM204, TMEM240, TMEM39A, TMEM41B, TMEM50A, TMEM52B, TMEM64, TMEM74, TMEM74B, TMEM94, TMOD2, TMTC3, TNFAIP3, TNFAIP6, TNFSF13B, TNIP2, TNRC6A, TNRC6C, TNS3, TOMM40L, TOP2A, TOPAZ1, TP73, TPGS1, TPM3, TPP1, TPRG1L, TPX2, TRAF3IP2, TRAPPC9, TRERF1, TRIB2, TRIM14, TRIM16, TRIM47, TRIO, TRIQK, TRIT1, TRMT112, TRMT44, TRPC6, TRPM6, TRPS1, TRPV2, TSEN2, TSGA10, TSPAN11, TSPAN15, TSPAN17, TSSK4, TST, TTBK2, TTC14, TTC19, TTC3, TTC31, TTC7A, TUBA4A, TUBA8, TUBB4A, TUBE1, TUBGCP3, TWF1, TWF2, TXNIP, UACA, UAP1, UBA3, UBA5, UBE2H, UBR1, UBXN1, UCK1, UGDH, UHRF2, UNC13D, UNC93B1, URM1, USP2, USP24, USP30, USP49, UTP23, UTP25, VAMP5, VGLL4, VLDLR, VPS8, VSIG4, VSTM5, VWA5A, VWA7, WASF2, WDR13, WDR5, WDR74, WFS1, WHR1, WNK2, WNT5B, WNT9A, WRAP73, WRN, WRNIP1, WSB1, WWC3, XG, XIRP1, XIRP2, XPR1, YES1, YY1, ZBED8, ZBTB1, ZBTB34, ZBTB37, ZC3H4, ZCCHC7, ZCWPW1, ZDBF2, ZDHHC13, ZDHHC20, ZEB2, ZFAND2B, ZFAND6, ZFC3H1, ZFP28, ZFP30, ZFP90, ZFYVE16, ZMYM1, ZNF16, ZNF169, ZNF184, ZNF200, ZNF268, ZNF276, ZNF283, ZNF346, ZNF358, ZNF391, ZNF41, ZNF444, ZNF471, ZNF511, ZNF569, ZNF599, ZNF609, ZNF614, ZNF630, ZNF639, ZNF696, ZNF70, ZNF740, ZNF782, ZNF787, ZNF800, ZNF891, ZRANB2, ZSCAN20, ZXDC
Column: 11010_2025_5413_MOESM5_ESM.xlsx-Supplemental_table_1-Unnamed_2

Genes (164): ABCB8, ABCC5, ACD, ADAM33, AGRN, AHRR, ANKZF1, ARGLU1, ARHGAP28, ATP5ME, BAIAP2, BMPER, BRWD1, C19orf44, CALR3, CAMK2D, CARD9, CATSPER2, CCDC150, CDHR4, CDKN3, CENATAC, CEP68, CHD3, CIAO3, CLCC1, COPS3, COQ2, CREB1, CWC27, DAZAP1, DCUN1D2, DDHD2, DDX39B, DDX5, DENND6B, DERL1, DGAT1, DNAAF4, DST, DTYMK, DUSP11, DVL2, DZANK1, E4F1, ENTR1, EPS15, ERO1B, FAM13A, FBF1, FBXO39, FCSK, FGD2, FGF12, FKBP15, FNDC1, FOS, FOXRED1, FUBP1, GADD45G, GAL3ST1, GALNS, GARIN2, GATB, GBA2, GEMIN7, GIT2, GNB3, GNL2, GPN1, GRB14, GUF1, HAUS5, HEXD, HIP1R, HIPK2, HSF1, ITIH1, JAM2, KLHL36, LUC7L, LYRM7, MARCHF7, METTL8, MSH4, MTG1, MTG2, MTPAP, MUS81, MYLK3, NDE1, NELFB, NFRKB, NME6, OBSL1, OSBPL9, PCBP4, PELI3, PLEC, PLSCR4, POLR3F, PPFIA4, PPIP5K2, PRELID2, PRRC2C, PTPN13, QTMAN, RAB12, RAB29, RAB40B, RAB40C, RAD54L2, RASA3, REXO5, RFC4, RGL2, RGS7, RLBP1, RNF139, RNF183, RPP38, RRP1, SEC31B, SF3B1, SGK1, SGPL1, SHMT2, SKIC2, SLC25A27, SLC67A1, SMOX, SMPD4, SPNS2, SPOPL, SRPK3, SRRM1, SRSF4, STARD8, TAF1D, TCF7L2, TM2D3, TMEM115, TMEM184B, TMTC1, TOM1L2, TRAF3IP2, TRIM3, TRIP10, TSPOAP1, TSSK4, USE1, USP20, VEZF1, WAS, WDR17, WHR1, XPO7, ZBTB35, ZFAND2B, ZKSCAN8, ZNF653, ZNF672, ZNF692, ZNF800
Column: 11010_2025_5413_MOESM5_ESM.xlsx-Supplemental_table_4-Unnamed_5; 11010_2025_5413_MOESM5_ESM.xlsx-Supplemental_table_4-Unnamed_8

Genes (169): ABCB8, ABCC5, ACD, ADAM33, AGRN, AHRR, ANKZF1, ARFIP2, ARGLU1, ARHGAP28, ATP5ME, BAIAP2, BMPER, BRWD1, C19orf44, CALR3, CAMK2D, CARD9, CATSPER2, CCDC150, CDHR4, CDKN3, CENATAC, CEP68, CHD3, CIAO3, CLCC1, COPS3, COQ2, CREB1, CWC27, DAZAP1, DCUN1D2, DDHD2, DDIT3, DDX39B, DDX5, DENND6B, DGAT1, DNAAF4, DRC8, DST, DTYMK, DUS3L, DUSP11, DVL2, DZANK1, E4F1, ENTR1, EPS15, ERO1B, FAM13A, FBF1, FBXO39, FCSK, FGD2, FGF12, FKBP15, FNDC1, FOS, FOXRED1, FUBP1, GADD45G, GAL3ST1, GALNS, GARIN2, GBA2, GEMIN7, GIT2, GNB3, GNL2, GPN1, GRB14, GUF1, HAUS5, HEXD, HIP1R, HIPK2, HSF1, ITIH1, JAM2, KLC1, KLHL36, LUC7L, LUC7L2, LYRM7, MARCHF7, MECR, METTL8, MSH4, MTG1, MTG2, MTPAP, MUS81, MYLK3, NDE1, NELFB, NFRKB, NME6, OBSL1, OSBPL9, PCBP4, PELI3, PLEC, PLSCR4, POLR3F, PPFIA4, PPIP5K2, PRELID2, PRRC2C, PRRG2, PTPN13, QTMAN, RAB12, RAB29, RAB40C, RAD54L2, RASA3, REXO5, RFC4, RGL2, RGS7, RLBP1, RNF139, RNF183, RPP38, RRP1, SEC31B, SGK1, SGPL1, SHMT2, SKIC2, SLC25A27, SLC67A1, SMOX, SMPD4, SPNS2, SPOPL, SRRM1, STARD8, SYTL2, TAF1D, TCF7L2, TM2D3, TMEM115, TMEM184B, TMTC1, TOM1L2, TRAF3IP2, TRIP10, TSPOAP1, TSSK4, USE1, USP20, VEZF1, VPS33B, WAS, WDR17, WDR45B, WHR1, XPO7, ZBTB35, ZFAND2B, ZKSCAN8, ZNF286A, ZNF653, ZNF672, ZNF692, ZNF800
Column: 11010_2025_5413_MOESM5_ESM.xlsx-Supplemental_table_4-Unnamed_9

Genes (174): ABCB8, ABCC5, ACD, ADAM33, AGRN, AHRR, ANKZF1, ARFIP2, ARGLU1, ARHGAP28, ATP5ME, BAIAP2, BMPER, BRWD1, CALR3, CAMK2D, CARD9, CATSPER2, CCDC150, CDHR4, CDKN3, CENATAC, CEP68, CHD3, CHN1, CIAO3, CLCC1, COPS3, COQ2, CREB1, CWC27, DAZAP1, DCUN1D2, DDHD2, DDIT3, DDX39B, DDX5, DENND6B, DGAT1, DNAAF4, DRC8, DST, DTYMK, DUS3L, DUSP11, DVL2, DZANK1, E4F1, ENTR1, EPS15, ERO1B, FAM13A, FBF1, FBXO39, FCSK, FGD2, FGF12, FKBP15, FNDC1, FOS, FOXRED1, FUBP1, GADD45G, GAL3ST1, GALNS, GARIN2, GATB, GBA2, GEMIN7, GIMAP1, GIT2, GNB3, GNL2, GPN1, GRB14, GUF1, HAUS5, HEXD, HIP1R, HIPK2, HSF1, INTS10, ITIH1, JAM2, KLC1, KLHL36, LUC7L, LYRM7, MARCHF7, MECR, METTL8, MTG1, MTG2, MTPAP, MUS81, MXRA7, MYLK3, NDE1, NELFB, NFRKB, NME6, OBSL1, OSBPL9, PCBP4, PELI3, PLEC, PLSCR4, POLR3F, PPFIA4, PPIP5K2, PRELID2, PRRC2C, PRRG2, PTPN13, QTMAN, RAB12, RAB29, RAB40C, RABGGTB, RAD54L2, RASA3, RBM24, REXO5, RFC4, RGL2, RGS7, RLBP1, RNF183, RPP38, RRP1, SEC31B, SF3B1, SGK1, SGPL1, SHMT2, SKIC2, SLC25A27, SLC67A1, SMOX, SMPD4, SPNS2, SPOPL, SRPK3, SRRM1, STARD8, SYTL2, TAF1D, TCF7L2, TM2D3, TMEM115, TMEM184B, TMTC1, TOM1L2, TRAF3IP2, TRIP10, TSPOAP1, TSSK4, TYW2, USE1, USP20, VEZF1, VPS33B, WAS, WDR17, WDR45B, WHR1, XPO7, ZBTB35, ZFAND2B, ZNF286A, ZNF653, ZNF672, ZNF692, ZNF800
Column: 11010_2025_5413_MOESM5_ESM.xlsx-Supplemental_table_4-Unnamed_13

Paper: PMC12906535
